Gene lists read by software from the paper's tables and supplementary files (Rummagene). Names were converted to human gene symbols, whatever the organism studied; row order is not kept.

Genes (2104): AAK1, AANAT, ABCA5, ABCB9, ABCD2, ABCE1, ABHD10, ABHD16A, ABITRAM, ABLIM1, ABRAXAS1, ABRAXAS2, ACADM, ACADSB, ACAN, ACAT1, ACER3, ACOT13, ACOX2, ACP1, ACTL6A, ACTR2, ACTR3, ACVR2A, ADAM10, ADAM22, ADAM28, ADAMTS13, ADAMTS17, ADAT2, ADCK5, ADD3, ADGRB1, ADGRV1, ADISSP, ADM5, ADPRHL1, ADPRM, ADSS1, ADTRP, AFAP1, AFG2B, AGL, AGPAT2, AGPS, AGRP, AGTPBP1, AHRR, AIDA, AK6, AK9, AKAP11, AKAP9, AKT3, ALDH4A1, ALG10B, ALG13, ALG14, ALG6, ALG8, ALK, ALKBH6, ALMS1, ALOX12B, ALPK3, ALX3, ALX4, AMDHD1, AMN1, AMOT, AMY2B, ANG, ANGPTL6, ANKRD13B, ANKRD17, ANKRD28, ANKRD36C, ANKRD39, ANKRD44, ANKRD50, ANP32E, ANXA1, AP1G1, AP1S2, AP3B1, AP3B2, AP3M1, AP5M1, AP5Z1, APBA3, API5, APOLD1, APOO, APOOL, APPL1, AQR, ARAP2, ARF4, ARHGAP11A, ARHGAP12, ARHGAP15, ARHGAP5, ARHGEF19, ARHGEF33, ARHGEF37, ARHGEF4, ARHGEF6, ARID2, ARIH1, ARL1, ARL14EP, ARL4A, ARL5A, ARMC1, ARMCX5-GPRASP2, ARMH2, ARPP19, ARSJ, ASAH1, ASAP1, ASCC3, ASNSD1, ASPH, ASPNAT, ASTL, ASTN2, ASXL2, ATAD1, ATAD2, ATAD3A, ATF7IP2, ATL3, ATM, ATP11B, ATP1B1, ATP2C2, ATP5PB, ATP6V1C1, ATP6V1D, ATP7A, ATR, ATRX, ATXN3, AZIN1, B2M, B3GALT2, B3GNT7, B3GNT9, B4GALNT3, B9D1, BACH1, BAG5, BAHCC1, BAIAP3, BANK1, BATF2, BAZ2B, BBX, BCAN, BCL2A1, BCLAF1, BCLAF3, BDH2, BEAN1, BEST4, BGLAP, BICDL2, BIK, BIRC3, BIRC5, BIRC6, BLACAT1, BLOC1S2, BLOC1S5, BLOC1S6, BLTP1, BMI1, BMP2K, BNIP2, BOD1L1, BOLA1, BOLA2, BRAF, BRCA2, BRIX1, BRME1, BRWD1, BRWD3, BSPRY, BTBD10, BTBD19, BTLA, BZW1, C10orf95, C11orf65, C11orf96, C17orf107, C17orf113, C19orf67, C1GALT1, C1QTNF12, C1QTNF4, C2, C21orf58, C22orf15, C22orf23, C2CD4D, C2orf76, C3orf38, C3orf49, C4orf50, C5orf15, C5orf58, C5orf63, C6orf62, C7orf57, CA13, CACNA1H, CACNA2D3, CACNG1, CADM4, CALHM6, CALM1, CALM2, CALU, CAMK4, CAP1, CAPZA1, CAPZA2, CARMIL1, CASKIN1, CASKIN2, CASP1, CASP8AP2, CASZ1, CAVIN3, CBARP, CBLN3, CBR4, CBX2, CBX5, CC2D2B, CCDC107, CCDC120, CCDC125, CCDC144A, CCDC157, CCDC17, CCDC183, CCDC186, CCDC188, CCDC25, CCDC27, CCDC40, CCDC7, CCDC82, CCDC88B, CCDC9, CCER2, CCHCR1, CCNB2, CCNC, CCNF, CCNH, CCNT1, CCNT2, CCP110, CCR10, CCT6B, CCT8, CCZ1, CCZ1B, CD1E, CD2, CD226, CD24, CD28, CD3G, CD47, CD53, CD55, CD84, CDC23, CDC27, CDC40, CDC42, CDC42BPA, CDC42BPG, CDC42EP4, CDC42SE2, CDC50A, CDC5L, CDC7, CDC73, CDH24, CDK19, CDK3, CDKAL1, CDKN1C, CEACAM16, CEBPG, CECR2, CEL, CELSR2, CELSR3, CEND1, CENPC, CENPH, CENPI, CENPK, CENPM, CENPS-CORT, CEP126, CEP131, CEP135, CEP170B, CEP20, CEP44, CEP70, CEP76, CEP95, CEP97, CEPT1, CERS3, CES3, CES4A, CETN3, CETP, CFAP119, CFAP157, CFAP298, CFAP410, CFAP418, CFAP44, CFAP73, CFAP99, CFL2, CGGBP1, CGN, CGREF1, CHAC2, CHADL, CHCHD10, CHD5, CHD9, CHDH, CHM, CHRNA10, CHRND, CHST13, CHST7, CIB3, CIDEB, CIMIP2B, CIROZ, CIT, CLBA1, CLCC1, CLCN3, CLDN3, CLEC11A, CLEC12A, CLEC18A, CLEC18B, CLEC2D, CLEC7A, CLIC2, CLIP4, CLK4, CLOCK, CLTC, CMPK1, CNEP1R1, CNIH1, CNIH2, CNKSR1, CNOT1, CNOT4, CNOT6, CNOT6L, CNOT7, CNTD1, COBLL1, COL5A2, COL8A2, COL9A2, COMMD3-BMI1, COPB1, COPB2, COPS2, COPS8, COQ10A, COQ10B, COX20, COXFA4, COXFA4L2, CPAMD8, CPAP, CPED1, CPNE3, CPNE7, CPSF6, CPXM1, CR2, CRAT, CREB1, CREB5, CRIPT, CRLF1, CROT, CRYBG3, CSDC2, CSDE1, CSGALNACT2, CSMD1, CSNK2A1, CSPG4, CSPP1, CSTF3, CTDSPL2, CTF1, CTRC, CTSC, CTSO, CTSS, CUL4B, CWC22, CWC27, CWF19L2, CXCL8, CYBB, CYCS, CYP11B1, CYP17A1, CYP26C1, CYP27B1, CYP4F12, CYRIA, CYSLTR2, DARS1, DBN1, DBT, DCAF12, DCLRE1A, DCST1, DDAH2, DDHD2, DDT, DDX10, DDX17, DDX18, DDX21, DDX3X, DDX42, DDX46, DDX5, DDX51, DDX52, DDX6, DECR1, DECR2, DENND4C, DENR, DERL2, DHRS4L2, DHX36, DHX40, DHX57, DHX9, DIABLO, DIPK1A, DIPK1B, DIS3, DISP2, DISP3, DLD, DLK2, DLX4, DMXL2, DNAAF1, DNAAF8, DNAJA2, DNAJB4, DNAJC10, DNAJC13, DNAJC15, DNAJC27, DNAJC3, DNMT3B, DNTTIP2, DOK7, DPH6, DPM3, DPP8, DPY19L4, DPYD, DRC4, DRD4, DSC1, DST, DTD2, DTWD2, DUS3L, DUSP19, DUSP2, DYNC1I2, DYNC2H1, DYNLT2, DYNLT3, DYNLT4, DYRK2, EARS2, ECHDC2, ECT2, EDRF1, EEA1, EEF1AKMT2, EEF1AKMT4, EEF1B2, EEF1E1, EFEMP2, EFNA1, EFNA4, EGFL7, EHBP1, EIF1, EIF1AX, EIF2AK2, EIF2S1, EIF2S2, EIF2S3, EIF3E, EIF3H, EIF3J, EIF4A2, EIF4E3, EIF4EBP2, ELF1, ELOVL4, ELOVL5, ELP4, EME1, EML6, EMX1, ENDOV, ENKD1, ENPP4, ENPP5, ENTPD8, ENTREP3, ENY2, EPB41, EPB41L2, EPHB3, EPHX4, EPN3, EPS15, EPS8L1, ERCC6L, ERCC8, ERGIC2, ERI1, ERI2, ERICH6, ERMN, ERO1A, ERP44, ESCO1, ESF1, ESRP2, ETF1, ETFRF1, ETNK2, ETV2, EVA1B, EVI2B, EVI5L, EXOC3L1, EXOC5, EXOSC4, EXOSC8, EXOSC9, EXTL1, F7, FAAP100, FABP6, FAM114A2, FAM124A, FAM151B, FAM168A, FAM177B, FAM178B, FAM222A, FAM229A, FAM240C, FAM246B, FAM3C, FAM90A1, FAM91A1, FAR1, FARP1, FASTKD1, FASTKD2, FASTKD3, FASTKD5, FBF1, FBLN2, FBXL12, FBXL13, FBXL18, FBXL19, FBXL4, FBXO25, FBXO48, FBXO8, FCGBP, FCRL1, FCRLB, FEM1C, FER, FGD6, FGF17, FGL2, FHAD1, FILIP1, FKBP2, FLRT1, FMO5, FMR1, FNDC10, FNDC11, FNDC3A, FOLR2, FOXC1, FOXD1, FOXD4, FOXD4L3, FOXN2, FOXO6, FPGT, FRA10AC1, FREY1, FRMD4B, FRRS1, FRS2, FRYL, FSBP, FSIP2, FUBP1, FUOM, FUT1, FUZ, FXR1, FXYD7, FYTTD1, FZD6, FZD8, G2E3, G3BP1, GABPA, GADD45G, GALK1, GALNT1, GARIN5A, GATA6, GCHFR, GCNT4, GCSAM, GCSH, GDAP2, GDF15, GDI2, GEMIN2, GEMIN7, GEN1, GFER, GFM1, GFPT1, GIMAP4, GIN1, GIPC3, GJB3, GK5, GLCE, GLI4, GLIS2, GLO1, GLP1R, GLRA1, GLS2, GLYATL1B, GMFB, GNAI3, GNB1L, GNL3, GNPAT, GNPNAT1, GNPTAB, GNRH2, GOLGA4, GOLPH3L, GOLT1B, GORAB, GPAM, GPATCH2, GPBP1, GPCPD1, GPHRA, GPR137C, GPR152, GPR162, GPR171, GPR173, GPR174, GPR18, GPR180, GPR20, GPR82, GPR88, GPT, GREP1, GRIK5, GRIN2D, GRIN3B, GRIP1, GSDMD, GSTZ1, GTF2H2, GTPBP10, GTPBP3, GUCY2D, H2AB1, H2AB2, H2AB3, H2AC25, H3-4, H3-5, H3C3, H3Y2, HACD2, HACD4, HAGHL, HASPIN, HAUS8, HBM, HBP1, HBQ1, HCN2, HCRTR1, HDAC10, HDAC11, HDAC2, HDAC8, HDGFL2, HEATR1, HEATR5B, HELZ, HERC4, HEXIM2, HGF, HHIPL1, HIBCH, HIPK1, HIVEP2, HLA-G, HMGCR, HMGCS1, HNMT, HNRNPA2B1, HNRNPA3, HNRNPC, HNRNPH2, HNRNPK, HNRNPR, HOMER3, HOOK2, HOOK3, HOXB9, HPF1, HPN, HROB, HS3ST3A1, HSD11B1L, HSD17B12, HSD17B4, HSDL1, HSDL2, HSF2BP, HSF4, HSF5, HSFX3, HSP90AA1, HSP90B1, HSPA13, HSPA9, HUS1, HUS1B, HYAL2, HYCC1, IBTK, ICAM4, IDH3A, IFI16, IFI27L2, IFITM5, IFNK, IFT25, IFT27, IFT74, IFT80, IFT88, IGFBP2, IKZF2, IKZF3, IKZF5, IL17C, IL17D, IL7R, IMMP1L, IMPA1, IMPACT, INKA1, INPP4B, INSIG2, INSL6, INTS13, INTS7, IPO5, IPO7, IPPK, IQCK, IQGAP1, IQUB, IRAG2, IREB2, IRGC, ISL2, ISOC2, ISYNA1, ITCH, ITGA2, ITGA7, ITGB1, ITM2A, IVNS1ABP, JAKMIP3, JAM2, JMJD1C, JUN, KANK3, KANSL1L, KAT6A, KBTBD3, KBTBD8, KCNAB1, KCND1, KCNE5, KCNG3, KCNH2, KCNK7, KCNMB3, KCNMB4, KCNN1, KCNT1, KCNV2, KCTD1, KDELR3, KDM7A, KHK, KIAA0586, KIDINS220, KIF18B, KIF20B, KIF26A, KIF2A, KIF3A, KIFAP3, KIFC1, KIRREL2, KIRREL3, KIT, KLF12, KLHDC1, KLHDC8B, KLHDC9, KLHL17, KLHL23, KLHL28, KLHL30, KLHL31, KLHL34, KLHL5, KLLN, KLRC2, KLRC4, KMT5C, KNTC1, KPNA1, KPNA4, KPNA5, KPTN, KRCC1, KREMEN2, KRR1, KRT10, KRT18, KRT5, KRT81, KRTAP10-8, KRTAP10-9, KRTAP16-1, KRTCAP3, KTN1, KYAT3, LAG3, LAMB3, LAMP2, LAPTM4A, LARP4, LARP7, LARS1, LATS1, LCNL1, LCOR, LCORL, LDAH, LEO1, LGALS8, LGALS9B, LGR6, LIAS, LIN37, LIN7B, LIN7C, LINGO4, LINS1, LIPA, LIX1, LMAN1, LMBRD1, LMLN, LMO7, LNPEP, LOC114841035, LOC122526780, LOC127814297, LOC128071544, LOC128092246, LOXL2, LPAR6, LPGAT1, LRBA, LRFN3, LRPPRC, LRRC14B, LRRC19, LRRC26, LRRC34, LRRC45, LRRC46, LRRC61, LRRC75B, LRRC8B, LRRC8C, LRRN3, LRRN4, LRTOMT, LSM14A, LSM7, LSMEM2, LTA4H, LTN1, LTV1, LUC7L3, LY96, LYPD3, LYRM2, LYSET, LYZ, LZTS1, LZTS3, MACC1, MACO1, MACROD1, MAGIX, MAGOHB, MAK16, MAP1LC3B, MAP2K4, MAP2K6, MAP3K15, MAP3K20, MAP3K6, MAP9, MAPK11, MAPK12, MARCHF1, MARCHF7, MARCO, MAT2A, MAT2B, MATR3, MBD3L3, MBNL1, MBNL2, MCAM, MCCD1, MCRIP2, MCTS1, MDK, MED13, MED21, MED23, MED31, MED4, MEF2A, MEF2C, MEGF6, MEOX1, METAP1, METAP2, METTL14, METTL15, MEX3B, MFAP3, MFSD1, MFSD6L, MGA, MGAT4A, MGAT5B, MIER1, MIER3, MIGA1, MIS12, MIS18BP1, MISP3, MITF, MKKS, MKLN1, MKRN3, MLH3, MMP14, MMP15, MMP17, MMP21, MMS22L, MOB1A, MOB1B, MOB4, MOCS2, MORC3, MORF4L2, MOSMO, MOSPD2, MOSPD3, MPHOSPH9, MRC2, MROH6, MROH8, MRPL12, MRPL22, MRPL42, MRPL48, MRPL50, MRPS10, MRPS12, MRPS18C, MRPS33, MRPS35, MS4A1, MS4A4E, MS4A6A, MSC, MSH2, MSH3, MSMO1, MT-ND2, MT-ND4L, MT1X, MTBP, MTCH2, MTERF1, MTERF3, MTFP1, MTFR1, MTIF3, MTM1, MTMR2, MTMR7, MTREX, MTUS1, MTX3, MUC5B, MUSTN1, MVB12A, MXRA8, MYBPC3, MYEF2, MYL12A, MYNN, MYO7A, MYSM1, MZT2A, NAA15, NAA25, NAA50, NAIP, NAP1L1, NAPB, NAPSA, NAT1, NAV2, NBEA, NBN, NCBP1, NCK1, NCOA3, NCOA4, NDC1, NDC80, NDUFAF2, NDUFAF4, NDUFAF8, NDUFS4, NDUFS7, NECAB3, NEDD1, NEFH, NEIL3, NEMP2, NEURL1B, NEXN, NF1, NFKBIL1, NFU1, NGEF, NHERF4, NHLRC1, NHSL3, NICOL1, NIFK, NIPSNAP3B, NKPD1, NKTR, NKX6-2, NLK, NLRP7, NMB, NOC4L, NOS1AP, NOTCH2NLB, NOTCH3, NPAS1, NPAT, NPDC1, NPHP4, NPIPA2, NPIPB9, NPM1, NPR3, NPTX2, NR2C2AP, NR4A1, NRTN, NSMCE2, NSUN3, NT5C2, NT5C3A, NTHL1, NTN3, NTRK1, NUCKS1, NUDCD2, NUDT10, NUDT16L1, NUDT21, NUFIP2, NUMBL, NUP107, NUP155, NUP42, NUP43, NUP54, NYAP1, NYX, OARD1, OBI1, OCRL, ODR4, OGA, OGFRL1, OLA1, OMD, OMG, OMP, OPA1, OPLAH, OR2A1, OR5C1, ORC3, ORC4, ORMDL1, OSER1, OTUD3, OTULINL, OVCA2, OVOL3, OXCT2, OXNAD1, P2RY10, P2RY13, P2RY14, P3H2, P3H3, P4HA1, PABPC1, PACSIN1, PACSIN3, PAK2, PAK4, PALB2, PALM2AKAP2, PALS1, PALS2, PAPOLA, PAPOLG, PAQR3, PARP11, PARP4, PARP8, PBLD, PCARE, PCDHGA1, PCM1, PCMTD2, PCNP, PCOLCE, PCP2, PCSK4, PDCD4, PDCD6IP, PDE1B, PDE2A, PDE7B, PDIA2, PDIK1L, PDLIM4, PDSS1, PDZK1, PEX14, PEX39, PEX6, PFN2, PGA5, PGAP1, PGBDF, PGLS, PGP, PGPEP1, PHC3, PHF10, PHF14, PHF6, PHGDH, PHIP, PHKB, PHLDA2, PHLDA3, PI16, PIAS2, PICALM, PIDD1, PIERCE1, PIF1, PIGA, PIGB, PIGN, PIK3C3, PIKFYVE, PIM3, PITPNB, PITX1, PIWIL4, PJA2, PKD1L1, PKD2L2, PKIA, PKMYT1, PKN2, PKN3, PLA2G2F, PLA2G4A, PLCD3, PLEKHA1, PLEKHG5, PLEKHH3, PLEKHJ1, PLEKHN1, PLIN1, PLIN5, PLPP1, PLXNB1, PMPCB, PNPLA8, POGLUT1, POGLUT3, POLD3, POLK, POLR1G, POLR2B, POLR2L, POLR3F, POLR3G, POMC, POMGNT2, PORCN, POT1, POU5F1B, PPIG, PPIL3, PPIL4, PPIL6, PPIP5K2, PPL, PPP1CB, PPP1CC, PPP1R3G, PPP2R2A, PPP2R3B, PPP2R5C, PPP4R2, PPP6C, PRAF2, PRCP, PRDM16, PREPL, PRIM1, PRIM2, PRIMPOL, PRKAA1, PRKAB2, PRKACB, PRKAG3, PROB1, PROC, PROM2, PROZ, PRP4K, PRPF39, PRR15L, PRR19, PRR33, PRR36, PRRC1, PRRT2, PRSS1, PRSS27, PRSS57, PRTN3, PSD, PSEN2, PSMA3, PSMA4, PSMD1, PSMD10, PSMD12, PTAR1, PTBP2, PTBP3, PTCD2, PTDSS1, PTGIR, PTGS2, PTK6, PTK7, PTPN14, PTPN22, PTPRC, PTPRK, PTPRO, PTRH1, PTTG2, PTX3, PUM2, PURA, PUS7, PWP1, PWWP2B, PXDNL, PYHIN1, PYROXD1, PYURF, QPCTL, QPRT, QRSL1, QSER1, QTMAN, R3HCC1L, RAB11A, RAB14, RAB21, RAB30, RAB31, RAB7B, RAB8B, RABGAP1L, RABGGTB, RAD21, RAI14, RALGPS2, RAMP3, RANBP2, RANGRF, RAP1A, RAP1GDS1, RAPGEF6, RAPGEFL1, RAPSN, RARS1, RASA2, RASSF2, RAVER2, RB1, RBBP4, RBBP8, RBL1, RBL2, RBM15, RBM25, RBM26, RBM39, RBM41, RBM48, RBM4B, RBM7, RBMX, RBPJ, RC3H1, RC3H2, RCCD1, RCHY1, RCN3, RCOR3, RECK, REEP2, REEP3, REEP6, RELL2, RESF1, RFC1, RFC3, RFPL2, RFX7, RGPD1, RGPD3, RGPD4, RGPD5, RGPD6, RGPD8, RGS17, RHBDD1, RHBDF1, RHOXF2, RHOXF2B, RICTOR, RILP, RIMOC1, RIMS3, RIN1, RIOK2, RIPK4, RLIM, RMP64, RNASEH2A, RNF13, RNF151, RNF2, RNF222, RNF38, RNFT1, ROM1, RORA, RPE, RPF1, RPH3AL, RPL14, RPL30, RPL32, RPL35A, RPL39, RPP21, RPP30, RPS11, RPS13, RPS18, RPS6KA3, RPS6KB1, RPS6KC1, RRAGC, RRN3, RRP15, RSRC1, RSRC2, RTL8A, RTN4R, RTN4RL2, RTRAF, RTTN, RXFP4, RYBP, S100A13, SACK1H, SACM1L, SAMD12, SAMD14, SAMD3, SAMD9, SAMD9L, SAMTOR, SAP25, SAP30, SAPCD2, SAXO3, SBSPON, SC5D, SCAF11, SCAF8, SCAI, SCARF2, SCD5, SCFD1, SCN9A, SCO2, SCOC, SCT, SCX, SCYL2, SDC3, SDCBP2, SDF2L1, SDS, SEBOX, SEC22A, SEC23A, SEC23IP, SEC24B, SEC61G, SEC62, SECISBP2L, SEL1L, SELENOI, SELENOO, SEMA3B, SENP7, SEPTIN5, SEPTIN7, SERINC1, SERINC3, SESN2, SF3B1, SFRP5, SFT2D2, SFTPC, SGCA, SGK3, SH2D1A, SH2D4B, SH2D7, SH3RF3, SHANK3, SHC2, SHD, SHISA2, SHISA8, SHROOM1, SIK1, SIVA1, SIX5, SKA2, SKIL, SKP1, SLAMF6, SLC13A3, SLC15A2, SLC16A4, SLC16A6, SLC16A7, SLC16A8, SLC22A13, SLC22A17, SLC23A1, SLC25A10, SLC25A22, SLC25A30, SLC25A36, SLC25A40, SLC26A2, SLC27A5, SLC2A8, SLC2A9, SLC30A5, SLC30A6, SLC30A7, SLC35A1, SLC35A5, SLC35E4, SLC35G6, SLC36A4, SLC38A1, SLC38A2, SLC45A1, SLC45A2, SLC47A1, SLC4A10, SLC4A11, SLC4A3, SLC4A7, SLC5A2, SLC5A5, SLC60A1, SLC66A1, SLC7A4, SLF1, SLFN12, SLFN12L, SLFN5, SLITRK4, SLU7, SLX9, SMAD2, SMAD4, SMAD6, SMARCA5, SMG1, SMIM22, SMO, SMPDL3A, SNAPC4, SNORC, SNRK, SNRNP27, SNRNP48, SNRPB2, SNRPE, SNX13, SNX21, SNX24, SOCS1, SOCS4, SORCS3, SOWAHD, SOX10, SOX13, SOX15, SOX7, SP1, SP100, SP3, SP4, SPA17, SPACA6, SPACDR, SPART, SPATA31C2, SPATA31F1, SPATA32, SPCS2, SPCS3, SPDYA, SPICE1, SPIN1, SPMIP1, SPMIP8, SPRED3, SPTBN5, SRCIN1, SREK1, SREK1IP1, SRFBP1, SRP72, SRP9, SRPK1, SRRM5, SRSF1, SRSF10, SRSF11, SSB, SSC4D, SSR1, SSR3, ST6GALNAC1, ST8SIA4, STAG1, STAG2, STAM2, STAP1, STAP2, STARD10, STARD5, STAU2, STK17B, STK38L, STMP1, STOML1, STRADB, STRBP, STRN, STT3A, STT3B, STX12, STX17, STX7, STXBP3, STYX, SUGT1, SULT1A2, SULT2B1, SUMO1, SUPT16H, SUPT3H, SUSD2, SUSD4, SUV39H2, SV2A, SVIP, SWAP70, SWSAP1, SYCE1, SYCP2, SYNJ1, SYNJ2BP, SYPL1, TAB2, TAB3, TAC4, TAF11L2, TAF1D, TAF2, TAF6L, TAF9B, TAFA2, TANK, TAOK1, TARP, TAS2R30, TAS2R31, TAS2R4, TAS2R46, TAX1BP1, TBC1D12, TBC1D19, TBC1D23, TBC1D31, TBC1D32, TBC1D3E, TBC1D3I, TBC1D5, TBC1D8B, TBCA, TBCEL, TBL1XR1, TBPL1, TBX6, TC2N, TCAP, TCF12, TCP1, TEPSIN, TERT, TES, TEX22, TEX54, TFAM, TFB1M, TFEC, TFG, TFPT, TFRC, TGM1, TGM4, TGS1, THAP8, THEMIS, THOC2, THOC7, THUMPD1, TIA1, TIAL1, TIE1, TIGAR, TIMM17A, TIMM9, TIPRL, TJP2, TK1, TLCD4, TLE2, TLR1, TLR10, TLR7, TLR8, TLX2, TM9SF2, TMA16, TMBIM6, TMC3, TMC4, TMCO1, TMED10, TMED5, TMED6, TMEM119, TMEM121, TMEM128, TMEM129, TMEM132A, TMEM134, TMEM150B, TMEM154, TMEM156, TMEM161B, TMEM167A, TMEM167B, TMEM169, TMEM175, TMEM182, TMEM184A, TMEM198, TMEM200A, TMEM209, TMEM225B, TMEM240, TMEM265, TMEM267, TMEM50A, TMEM50B, TMEM63C, TMEM68, TMEM69, TMEM71, TMEM72, TMEM74B, TMEM88, TMEM92, TMLHE, TMOD2, TMOD3, TMPRSS13, TMX1, TNFAIP8, TNFRSF11A, TNFRSF12A, TNFRSF6B, TNNI2, TNPO1, TNS2, TOP2B, TOPBP1, TOR2A, TP53TG5, TP73, TPK1, TPM2, TPP2, TPPP3, TPSB2, TPT1, TRA2A, TRAM1, TRAPPC11, TRAPPC13, TRAPPC6B, TRIB3, TRIM16, TRIM37, TRIM46, TRIM50, TRIM59, TRIM7, TRIM73, TRIP12, TRIP6, TRMT5, TRNP1, TRPM5, TRPT1, TSKS, TSLIG1, TSLIG2, TSLIG3B, TSLIG3C, TSNAX, TSNAXIP1, TSPAN10, TSPAN4, TSPAN9, TSR1, TST, TTC21B, TTC3, TTC33, TTC36, TTC39A, TTN, TUBA4B, TUSC1, TUT4, TUT7, TWF1, TWSG1, TXK, TXNDC9, TXNIP, TYW5, U2SURP, UBA2, UBA3, UBA6, UBAP1L, UBE2B, UBE2J1, UBE2W, UBE4A, UBR1, UBXN2B, UBXN7, UBXN8, UFL1, UFM1, UFSP1, UGGT2, UNKL, UPF2, UQCRB, USP14, USP15, USP28, USP34, USP37, USP43, USP46, USP53, USP6, USP8, UTP11, UTP20, UTS2, VAMP5, VAMP7, VASN, VBP1, VIPR2, VIRMA, VMA21, VMO1, VPS13B, VPS13C, VPS26A, VPS35, VPS37D, VPS50, VSIG8, VWA5B1, VWA5B2, VXN, WAPL, WASHC1, WASHC4, WDR11, WDR19, WDR36, WDR44, WDR48, WDR49, WDR75, WDR86, WFIKKN2, WHR1, WHRN, WNK2, WNK3, WNT1, WNT10A, WNT6, WRN, WTIP, WWTR1, XNDC1N, XPO4, XRCC5, XRN1, XRN2, YIPF5, YIPF6, YJEFN3, YME1L1, YPEL2, YTHDF2, YWHAB, YWHAE, YWHAZ, ZBTB1, ZBTB24, ZBTB26, ZBTB33, ZBTB37, ZBTB41, ZBTB42, ZC2HC1A, ZC3H6, ZC3H7A, ZC3H8, ZCCHC10, ZDBF2, ZDHHC1, ZDHHC21, ZFAND1, ZFP14, ZFP3, ZFP62, ZFR, ZFR2, ZFX, ZGLP1, ZGRF1, ZHX1-C8orf76, ZKSCAN8, ZMPSTE24, ZMYM2, ZMYM4, ZMYM6, ZNF117, ZNF141, ZNF146, ZNF148, ZNF174, ZNF207, ZNF219, ZNF22, ZNF24, ZNF260, ZNF273, ZNF277, ZNF280B, ZNF326, ZNF33B, ZNF420, ZNF432, ZNF441, ZNF446, ZNF449, ZNF480, ZNF483, ZNF484, ZNF500, ZNF501, ZNF502, ZNF507, ZNF518B, ZNF525, ZNF529, ZNF546, ZNF566, ZNF567, ZNF572, ZNF573, ZNF579, ZNF593, ZNF597, ZNF638, ZNF644, ZNF652, ZNF653, ZNF654, ZNF678, ZNF680, ZNF681, ZNF682, ZNF683, ZNF684, ZNF709, ZNF717, ZNF721, ZNF761, ZNF770, ZNF771, ZNF780A, ZNF780B, ZNF804A, ZNF808, ZNF81, ZNF829, ZNF837, ZNF85, ZNF891, ZNF92, ZNHIT6, ZRANB2, ZSCAN10, ZSCAN20, ZSWIM4, ZWILCH, ZWINT, ZZZ3
Column: 12967_2024_5876_MOESM5_ESM.xlsx-turquoise-A3GALT2; 12967_2024_5876_MOESM6_ESM.xlsx-Coprococcus_MEturquoise-A3GALT2; 12967_2024_5876_MOESM6_ESM.xlsx-Megasphaera_MEturquoise-A3GALT2

Genes (176): ACSL4, AFTPH, ANKRD2, AOC3, ARRDC3, ATF6, ATG2A, ATP6V1A, ATP6V1B2, B4GALT6, BCAT1, BRIP1, C1orf226, C5orf22, C6orf132, C9orf72, CA12, CA4, CATIP, CAVIN1, CEBPD, CHUK, CLDN9, CLEC4D, CMTM5, CMTM6, CPLANE1, CREBRF, CRLF3, CSNK1A1L, CSNK2A3, CSTA, CXCL3, CYB5R4, CYP27A1, DCP2, DCUN1D1, DDX60L, DICER1, DPEP3, ECHDC3, ENTPD1, EPAS1, FAM228A, FBXL5, FERRY3, FFAR4, FGFR4, FIRRM, FOLR3, FOXD4L4, FSD2, FZD9, G0S2, GALNT14, GLIPR1, GOLGA5, GPATCH11, GPX3, GRAMD1C, GTSE1, HEATR5A, HLX, HOXA3, HSD17B11, HSF2, HSPA2, HYCC2, INHBB, IRAK3, IRS2, JDP2, KAZN, KCNH8, KCTD4, KIAA0232, KIF27, KLHDC7A, KLHL24, KRTAP10-1, KRTAP10-2, KRTAP12-4, LBR, LEFTY1, LRRK2, LYPD8, LYST, MAFF, MAP1LC3A, MBOAT2, MEIS1, MME, MMP9, MPZL3, MT-ND5, MT-ND6, MYCBP, NABP1, NAMPT, NBEAL1, NECAB2, NECTIN2, NEK5, NEU4, NEUROD2, NLRP6, NPBWR2, NXT2, OSGIN1, PAFAH1B1, PANX2, PCSK1N, PGGT1B, PLXNA2, PNMA6A, PP2D1, PTCRA, PTPN12, PTPRB, PUS10, PXDC1, RAB18, RAB20, RASGEF1B, REST, RGL3, RGS2, RGS7, RIGI, RNASE6, RNF141, RNF146, RNF175, S100A12, S100PBP, SCAMP5, SCARF1, SCRN3, SDCBP, SETX, SFTPB, SHOC1, SKA3, SKAP2, SLC22A1, SLC25A34, SLC7A11, SLC8A1, SLCO4A1, SPOPL, SSH2, STEAP4, STXBP5, SULT1B1, SUPT20H, SUPT20HL2, SWT1, TBC1D30, TBK1, TBX20, TET2, TG, TLR4, TNFRSF17, TNFRSF21, TP53INP1, TSPEAR, TTC8, UPK3B, VNN1, VNN2, VPS8, VWA7, ZFYVE16, ZNF442, ZNF816-ZNF321P
Column: 12967_2024_5876_MOESM5_ESM.xlsx-yellow-AATK; 12967_2024_5876_MOESM6_ESM.xlsx-Clostridium_AI_MEyellow-AATK; 12967_2024_5876_MOESM6_ESM.xlsx-Salaquimonas_MEyellow-AATK

Genes (100): AGAP1, ANKH, ANKLE2, APLF, APLP2, APMAP, ASPNAT, BRD9, CAMKK2, CASKIN2, CASP2, CCDC40, CHD2, CNNM2, COBL, COL11A1, COL7A1, CRLF3, CYRIA, DMRTA1, DVL3, DYRK2, EDEM1, EPDR1, EXOC2, F7, FAM47E, FBXL16, FEZF1, FGF12, GABRG3, GAD2, GATA6, GJA5, GLRA2, GNG13, GRM1, HDAC9, HECA, HEY2, HNRNPH2, HOXD10, IL20RA, IRF2BP2, KATNAL1, KDM3B, KLHL24, MEF2A, MEIS2, MINK1, MRTFB, NBPF1, NBPF20, NBPF9, OFD1, OPCML, OSBPL3, PABIR1, PARD6G, PCDH9, PERP, PFKFB4, PHF20, PHF8, PHLPP2, PNN, POLH, POM121C, PPP2R5C, PWWP2B, RCAN2, RELL1, RGMA, RPL36A-HNRNPH2, SCD5, SCG5, SDCBP, SERPINA7, SESN3, SH3BP2, SHTN1, SIM2, SLC35D1, SLC35F4, SLC6A19, SMIM10, SPRED1, TMEM248, TMEM25, TMEM51, TMEM92, TNFSF18, TNRC18, TOR1AIP1, UQCC6, URM1, UROS, ZC3H12B, ZC3H12C, ZMYM5
Column: 12967_2024_5876_MOESM7_ESM.xlsx-hsa-miR-6767-3p-hsa-miR-6767-3p

Genes (160): ACOT2, AGAP1, AKR1C2, ANKH, ANKLE2, APLF, APLN, APLP2, APMAP, ARHGEF2, ARIH1, ASPNAT, BRD9, CAMKK2, CASKIN2, CASP2, CCDC40, CFAP65, CHD2, CLEC2D, CNNM2, COBL, COL11A1, COL7A1, CRLF3, CYRIA, DMRTA1, DNAL1, DUSP22, DVL3, DYRK2, EDEM1, EFHC2, ELFN1, EMCN, EPDR1, EXOC2, EXOSC2, F7, FAM174B, FAM47E, FBXL16, FEZF1, FGF12, GABRG3, GAD2, GATA6, GIGYF1, GJA5, GLRA2, GNA14, GNG13, GOLGA2, GPR173, GRM1, H2AC12, HAND1, HDAC9, HECA, HEY2, HNRNPH2, HOXD10, HS6ST3, IL20RA, IRF2BP2, KATNAL1, KDM3B, KLHL24, LRPAP1, MATN1, MBP, MEF2A, MEIS2, MINK1, MPP2, MRTFB, MUC20, MUL1, NBPF1, NBPF20, NBPF9, NSUN3, NUP85, OFD1, OLR1, OPCML, OSBPL3, PABIR1, PARD6G, PCDH9, PDK1, PERP, PFKFB4, PHF20, PHF8, PHLPP2, PIP5K1C, PNN, POLDIP2, POLH, POM121C, PPP2R5C, PRKX, PWWP2B, QNG1, RAB13, RAD51, RBBP4, RCAN2, RCAN3, RD3, RELL1, RGMA, RPL36A-HNRNPH2, RPL7L1, RPTOR, RRP36, S1PR3, SCD5, SCG5, SDCBP, SERPINA7, SESN3, SH3BP2, SHE, SHTN1, SIM2, SLC1A5, SLC35D1, SLC35F4, SLC36A1, SLC6A19, SLFN5, SLITRK1, SMIM10, SNAPC3, SPRED1, STX1B, SUSD1, TCAIM, TFAM, TMEM154, TMEM248, TMEM25, TMEM51, TMEM92, TNFSF18, TNRC18, TOR1AIP1, TOR4A, TRAF7, UQCC6, URM1, UROS, WDR37, XPO4, ZC3H12B, ZC3H12C, ZEB2, ZMYM5
Column: 12967_2024_5876_MOESM7_ESM.xlsx-hsa-miR-6767-3p-Unnamed_2

Paper: PMC11577717 (part 5 of 12)
